Paper: PMC12178163
Gene lists read by software from the paper's tables and supplementary files (Rummagene). Names were converted to human gene symbols, whatever the organism studied; row order is not kept.

Column: ecl-51-304.nxml-TABLE_2-Gene_Name
Genes (15): XYLT2, IQCB1, ATP12A, PGAP1, HPRT1, COL1A2, FAM20C, H2BC26, ULK2, PPM1M, FECH, NFU1, CERS5, C1QA, POLA1
